Source: Rummagene, which extracts columns of genes from supplementary tables. Genes are given as human symbols even where the study used another organism, and not in the table's order.

Genes (5): ATP5PF, F2, F3, F5, F7
Column: gels-09-00043.nxml--F_Code; gels-09-00043.nxml--F_Codes
Caption: subjected to the different kinetic models to evaluate the release pattern of the drug (**Table 4**)  Values for the release exponent and linearity in kinetic models (Korsmeyer–Peppas kinetics)K ± SDF1F2F3F4F5F6F7

Paper: PMC9858428
